Paper: PMC5442873
Source: Rummagene, which extracts columns of genes from supplementary tables. Genes are given as human symbols even where the study used another organism, and not in the table's order.

Column: 13073_2017_434_MOESM1_ESM.xlsx-TableS7-Table_S7_Genes_identified_by_MutSigCV_as_significantly_mutated_in_33_MSI_CRCs_in_Norwegian_series_I
Caption: standard phenol/chloroform protocol or a magnetic bead approach according to the manufacturer’s recommendations (Maxwell **1**)  Supplementary Tables. An Excel file containing Supplementary Tables S1-S12. (XLSX 8497 kb)
Genes (227): GLYR1 C14orf39 CLOCK RPL22 LIPT1 NKAPD1 CEP162 ACVR2A RNF145 WASF3 SNX25 MAPKAPK3 SMC6 CCDC73 EIF3J WDR55 ARV1 CD3G RAD51AP1 REPIN1 PRRG1 MED8 ZC3H11A PTPN21 C1QTNF5 TCF7L2 BMPR2 LRRIQ3 ZNRF3 CASP5 OR6P1 FNDC4 TPST2 MBD6 HPS1 NBEAL1 ROCK1 LMAN1 ADAMTSL1 CDS1 WDTC1 OR6C75 MCEE WDR47 PLOD3 RNPC3 DPAGT1 TNKS2 IL17RB STAMBPL1 SRPRA RBMXL1 DNAAF4 VPS37B TMEM97 VEPH1 DYNC1I2 SIX3 HDAC2 NDUFC2 ZNF124 SLC16A4 PHGR1 EIF2B3 BAX AXIN2 ARSA ZNF514 CCDC43 ELAVL3 ATAD2 SERPINB10 ZNF793 MESD BICRA TBX4 AKAP7 TMEM60 LARP7 NALF1 TDRD6 RGS12 HAND2 PRR11 TAS2R8 CEP164 TMBIM4 POLR1F CEL SENP1 UPF3A USP35 FETUB MLH3 THAP5 SUCLG2 SPANXN3 CYB5R4 ATP2A1 BRD3 ANO10 E2F4 TRIM77 CPEB2 WBP1 SYNJ2 MXRA8 ADNP MAPRE3 RNASEH2B LRRC17 LOXL3 ARID1A SEC31A HNRNPL ARSJ SAFB2 FXR2 DIAPH1 STX5 DAZAP1 SLC23A2 SLC35F5 ARHGAP5 GBP3 LRPPRC SPAG9 SMAP1 VCP ATP6V1C2 SLC9A8 USP40 SYCP2 KCNA4 FGFBP1 TFE3 AIM2 SRRT PCDHGB2 PAWR BRSK1 SLC60A2 SYCP3 CDH26 ASTE1 CKAP2 SOBP ZCCHC7 SLC25A10 VEGFB LARP4B DOCK3 CEBPZ FAM193A CBX8 ODAPH LAT TNFSF13 ITPRIP USF3 CRTC1 RBM27 COIL BKGD OR7E24 CDC7 SMAD7 TFAM OR14C36 MCPH1 CS KCTD16 UVRAG MYL1 PHACTR4 DDX27 GRB14 SLC3A2 SLC22A9 GLIS2 MUC15 OR52N5 MNS1 TCERG1 GIPC1 RNF43 B2M G2E3 SETD1B PLAAT4 TBC1D23 PRRT2 SMTN TTK ELOA PHF2 CAMTA2 SPOUT1 NUDT7 RAB40B CIMIP6 ROM1 CLDN9 WNK4 MYO1A KCNB2 BCORL1 MSH3 TAF1B SYCP1 CLEC4M GOT1L1 IRS4 ADD3 TIMP3 ZMYM4 SLCO2A1 TEAD2 ZMPSTE24 FAM9A DTX4 SRFBP1 EFHD1 FGF22 RGS9BP UBR5 COBLL1
